Paper: PMC10877256
Source: Rummagene, which extracts columns of genes from supplementary tables. Genes are given as human symbols even where the study used another organism, and not in the table's order.

Column: mmc2.xlsx-C100-Unnamed_1
Genes (200): OLR1, CENPF, PRR15, SPAG5, BUB1B, GPAM, EXO1, BMPR1B, MMP1, AKR1C2, AGR2, CAV1, CNN1, CXCL11, BTNL9, MMP11, MAOA, MFAP4, ENPP2, PTTG1, S100P, MYH11, RAD21, FGF2, CST1, CXCR4, ABCA6, FPR3, DTL, NAT1, LRRN4CL, GSTM5, CDC20, UBE2T, CD36, GJB2, AQP7, G0S2, HMGB3, HSPB6, DLGAP5, OGN, FHL1, ANLN, RGS1, VEGFD, IGF1, CEP55, SULF1, COMP, S100B, CDKN3, LIFR, TGFBR3, GHR, PBK, CCL28, GPD1, INHBA, ZBTB16, THRSP, LYVE1, ATAD2, EZH2, NPR1, S100A7, MAL2, SACK1D, LRRC15, GBP5, IGFBP6, SQLE, ABCA9, CDCA8, ADAMTS5, CLEC3B, CEACAM5, MAMDC2, CCL21, GNAI1, PARP9, LMNB1, IFI6, HOXC10, GPC3, STAT1, GPRC5A, GABRP, ADH1C, GYG2, TPX2, PRR11, SYCP2, PLEKHF2, TNS1, NTRK2, ABCA8, CCDC69, AKAP12, MMP13, MEOX2, CTHRC1, ITIH5, RRM2, PDE2A, KIF4A, PRC1, DPT, IFI44L, FZD4, PCOLCE2, FAP, SPP1, LPL, KIF14, CFD, MME, TSPAN1, HJURP, RBP4, LMOD1, ASPN, LIPE, IFI30, ALDH1A1, PARP1, UBE2C, NUSAP1, FN1, LGALS12, PIGR, CCNA2, GPR160, ACACB, TK1, MUC1, CXCL9, GPX3, KIF20A, COL11A1, OXTR, IGSF10, PAMR1, KIF11, INMT, SCARA5, NEK2, COL12A1, KRT15, HLF, ESRP1, SRPX, CCNE2, MUCL1, TOP2A, ITGA7, SLC44A4, COL1A1, CIDEC, PI16, LEP, ADIPOQ, PPP1R1A, PDK4, APOD, S100A14, EBF1, CDK1, AOC3, TIMP4, CXCL10, SMC4, MYBL2, ITM2A, PALMD, PPARG, SFRP1, CIDEA, PLIN1, CHRDL1, FOXM1, LYZ, COL10A1, CEACAM6, MAB21L1, CCNB1, PLIN4, BGN, TPD52, CKS2, TMEM37, OAS1, NUF2, HBB, MELK, SYNM, SAA1, ADH1B, RELN, FABP4

Column: mmc3.xlsx-df_new-Table_S3_Genes_related_to_malignancy_identified_from_single-cell_expression_profile_of_breast_cancer
Genes (165): LURAP1L, ARSG, CENPP, HIPK2, SCGB1D2, ADCY1, AGBL4, ZCCHC7, ELOVL5, MSI2, THSD4, F3, PDLIM5, BMPR1B, ZNF33A, WWP1, ENPP1, FOXP1, REPS2, ANKRD30B, GRHL2, CD24, MORF4L2, CSPP1, MAML3, PCM1, YWHAZ, VPS13B, AGL, SORCS1, RAB2A, TASOR2, CA8, SLC19A2, ZNF385B, RGS22, TESMIN, STAU2, DTNA, MTSS1, SPRED2, PDE4D, SOCS2, UBR5, COG5, RAPGEF5, TRAPPC9, RHOBTB3, TOX3, CUX2, FN1, PCMTD1, ERC1, SLC22A23, FBXL7, STAT1, CELSR1, SSTR2, NEDD4L, MYO6, LHFPL6, DNAH5, CPQ, DNAH14, SYNPO2, NAT1, PREX1, MAST4, PTPRJ, ASAP1, AR, FAM110B, RAB31, SLC40A1, SLC4A7, LEF1, PRLR, RIN2, RB1CC1, DACH1, MBOAT1, WWOX, STK39, FARP1, SESTD1, ME1, KDM4B, ITPR2, ANK3, GALNT7, SH3BGRL, SIPA1L3, SPIDR, DIAPH2, HOXB3, RNF19A, SKAP1, TCEAL4, RBPMS, TBC1D8, LONRF2, PSD3, SIL1, CDHR3, SAMD12, ANKRD26, KCNH1, PPFIA1, RETREG1, PPP6R3, FLNB, MAGI3, FADS2, SEMA3C, PRKDC, TTC6, ELP2, SHANK2, GFRA1, TCEAL1, CADM2, NTN4, CHD7, FBXO32, TPD52, NAALADL2, STK3, RALGAPA2, SULF1, ARFGEF3, KCNMA1, PDE7A, SOX5, ARFGEF1, EVL, ADIPOR2, FHIT, IMMP2L, SYBU, PDCD4, NEK10, RYR2, SHROOM3, PEBP4, ESR1, KIAA1217, PLCL1, NCOA2, RERG, EFNA5, UTRN, GLIS3, TBC1D9, AUTS2, NEBL, CYRIB, ASPH, UNC5C, ST6GALNAC5, KCNK2, LYPLA1, ANKS1B, DOCK4, NRCAM, NVL

Column: mmc4.xlsx-C100-Unnamed_1
Genes (199): PKP1, WIF1, MAMDC2, HJURP, AKR1B10, LYVE1, NEIL3, CLDN5, CLEC14A, AGER, NEK2, GNG4, IGSF9, SPP1, SACK1B, CA4, GRHL3, GPX3, KIF14, TOP2A, SERPINB5, AOC3, LGI3, COL7A1, MAGEA4, COL6A6, HMGA2, GREM1, DSG3, BARX1, ANLN, ZBTB16, SERPINB13, LRRN3, ITLN1, GIMAP8, NUF2, ANGPTL1, CRABP2, TPX2, AQP4, MMP11, PLA2G1B, VIPR1, S100A7, C1QTNF7, MFAP4, LAMP3, NCKAP5, SLC1A1, ASPA, SPINK1, PRAME, FAT2, EMCN, KRT6B, KRT6A, INA, PCP4, HSD17B6, ABCA3, CPB2, HOXD13, FHL1, TRHDE, TFAP2A, SLC2A1, S1PR1, CNFN, UPK3B, FABP4, INMT, PTHLH, FOXE1, PDK4, SCN4B, VEGFD, ACVRL1, COL11A1, CALCRL, DSC3, FCN3, RHOV, SFTPC, TROAP, SGCG, DAPL1, ZYG11A, CDC20, SCARA5, MAGEA11, GRIA1, MAGEA3, TMEM100, HORMAD1, CD36, STXBP6, SPRR1B, ANKRD1, CLDN18, SCGB1A1, TCF21, CALB1, CST1, GPM6A, ADAMTS8, MYBL2, KIF18B, CHRDL1, FOXF1, GJB6, COL17A1, MAGEA12, HHIP, SERPINB4, JAM2, LRRC36, HIGD1B, CLEC3B, CABYR, HBB, CYP24A1, MELK, CA9, MARCO, FXYD1, CYP4F11, GPD1, LIMS2, UCHL1, KLK6, KRT5, EDNRB, CLIC5, FAM162B, LPL, WDR72, MT1M, TMPRSS4, PITX1, MMP3, CDH5, MMP1, ENTREP1, STX11, ABCA12, UGT1A1, LYPD3, ACADL, MMP12, CXCL14, EEF1A2, SELE, CD300LG, CACNA2D2, SCN7A, PTPRH, GJB2, VIL1, LY6K, PEBP4, CYP4B1, ALDH3B2, KIF4A, CAV1, RTKN2, FAM107A, GPX2, DEPDC1, RAMP3, MMP10, KRT16, TNNC1, SFTPD, C12orf56, MCEMP1, SPOCK2, SPRR2A, FMO2, RAB3B, SACK1A, SLC6A4, PTPRB, IL6, SYT14, MAGEA6, EMP2, CENPA, MMRN1, EPAS1, UBE2C, DLX5, IGF2BP3, BIRC5, MAGEA1, ADH1B, KL, GPR87, OLR1

Column: mmc5.xlsx-df_new-Table_S5_Genes_related_to_the_degree_of_malignancy_identified_from_single-cell_expression_profile_of_lung_cancer
Genes (96): RPL5, RPL37, KRT17, TEKT1, CTSS, CCDC146, FHAD1, MNS1, TMEM190, IK, RPS27A, RPL35, HSP90AA1, NPHP1, CFAP90, RPL27, RPS23, MS4A8, CIB1, CAPSL, ZBBX, SPAG1, CFAP276, RPLP0, CFAP210, RPL3, RPL19, CD74, ATP5IF1, SPEF2, RPS3, LCN2, HOATZ, SLPI, CIMAP1B, CETN2, MORN5, MAP3K19, CIMIP1, RPL6, PABPC1, PIERCE1, ROPN1L, RPS18, CAPS, RPL8, DYNLL1, PRDX5, RPL31, RPS19, MORN2, ENKUR, GAPDH, PSENEN, RPL35A, RPS12, DRC9, TUBA1A, CFAP144, RPS3A, AGR3, TSPAN1, TPPP3, SLC25A6, ARHGAP18, FAM229B, RPL10, RSPH1, NUCB2, RPL18, ERICH3, B2M, SPAG17, RPL7, RPS15, WFDC2, RPS5, RPLP2, SPA17, CALM1, RPS2, RPLP1, UFC1, LDLRAD1, LRRIQ1, SPMIP6, RPL12, RPS20, TMC5, SNTN, BBOF1, CIMAP3, RPL13, CFAP53, CCDC170, DNAH12
